Paper: PMC10604940
Source: Rummagene, which extracts columns of genes from supplementary tables. Genes are given as human symbols even where the study used another organism, and not in the table's order.

Column: cells-12-02437.nxml--Ensembl_ID; cells-12-02437.nxml--Gene_Symbol
Caption: ligase UHRF1, while a significant downregulation was revealed in lysine acetyltransferase KAT2B expression levels. **Table 2**  The table depicts the genes EZH2, PRMT1, KDM5B, TP53, HDAC8, SUV39H1, UHRF1, KAT2B, and DNMT3A participating in the PPI network. Included in the table are the Ensembl IDs, corresponding gene symbols, adjusted p-values, and Log2FCsUHRF1SUV39H1TP53EZH2PRMT1DNMT3AKDM5BHDAC8KAT2B
Genes (9): SUV39H1, KAT2B, EZH2, KDM5B, DNMT3A, PRMT1, TP53, UHRF1, HDAC8
